Paper: PMC3278922 (part 16 of 18)
Gene lists read by software from the paper's tables and supplementary files (Rummagene). Names were converted to human gene symbols, whatever the organism studied; row order is not kept.

Column: srep00264-s3.xls-Supplementary_File_14-TNBC_vs_HER2-Positive
Caption: Supplementary InformationSupplementary_Datafiles_excelsheets
Genes (2068): COL9A2, MGA, MYL9, MAPKBP1, P3H4, ZNF212, DGKD, MAF, LY6E, UBE2K, MTMR11, IKZF5, NOAZFP, FN3KRP, MRTFB, PREB, FBLIM1, CDK5RAP3, ETF1, BBS7, POFUT3, IPO5, ARL3, USP3, FAM76A, HPF1, ZNF524, ARL16, TNFRSF1A, MCFD2, TMEM80, PLEKHF1, PLOD2, TOP1MT, RPF2, ABHD4, PCYOX1L, LTBP1, FAM199X, PRDX3, TMUB1, CDK17, XPO7, IFNAR1, EBF1, PPP6R1, FOXO4, DENND4A, ZNF385A, ACAT1, VPS13C, TMEM14A, STC2, NEMP2, CAMSAP3, PJA1, CHN1, GORASP2, PPARA, NBEAL2, HDHD5, C9orf85, TMEM139, DSC2, SCNM1, TUBG2, BCAM, GOLGA7, PYGL, ERF, NRBP2, IRAK1, STAT6, GADD45A, WDHD1, RPS29, PCIF1, GPATCH11, RPL21, SPSB4, CD109, TPPP3, XPC, ZSCAN29, SLC20A2, SLC35D4, SPEG, BTBD10, CLIC1, CDH11, LNP1, RNF26, HIPK3, PPP2R5B, CDCA4, ZNF841, CD200, CRISPLD1, ZNF787, HEXB, JAG2, WDR75, CIART, WWTR1, XTBD1, PKN1, SMIM29, FCF1, GRIPAP1, DDX55, IFIT1, PLAUR, GSDME, CALD1, BMAL2, TIMP3, SPSB1, HSPA4L, TMEM38A, H1-10, ZSCAN18, ARHGEF35, EFNA4, ZNF701, LARP6, CCDC117, SLC4A3, RESF1, DYNC1I2, EIF4EBP1, TTI2, PAQR8, RECK, GLOD4, ATP2B4, WNT9A, SPICE1, PLOD1, ZNF385D, TRAPPC4, BUB3, BPNT1, IMPACT, MRI1, USP18, TOM1L2, PKIG, DAPK2, IFIT3, CYTH3, TSPAN5, RAB35, PQBP1, SIX5, COMMD2, TTLL1, FAM193A, ACBD6, ATP8A1, IFI27L1, HRCT1, RABL2A, LRRC8D, NUCKS1, ARHGEF10L, CLEC5A, TAGLN2, PTK7, BIN2, ACACA, AMIGO2, BATF, MB21D2, XG, DDI2, PXYLP1, CPVL, LTA4H, IRF3, ZFTRAF1, BANF1, NPM1, GDPD1, WDFY3, SUB1, MRFAP1, CD99, ZNF799, GLRX2, PLEKHG2, DKK1, NMNAT1, DDHD1, AK3, DDA1, PPP1R18, MFAP2, CP, SYNE4, CDK9, SMARCD3, MAGED4, RBP1, GYS1, AKR1E2, MELTF, PAPSS1, BTBD7, ID4, EMC10, BBS5, TRIM35, TP53I13, ARL8A, GTPBP2, TIMM17B, IGFBP7, GPX8, ZNF696, FBXW4, FAM156A, OTUD5, UBALD1, CINP, GLTP, SERPINB8, UBL7, GLT8D1, COPS7A, TINF2, CTSA, PPFIBP1, EIF2AK2, NAA50, GSTM2, SERP1, EDN2, DNMT3A, FLT1, PLEKHG1, CUTA, BCS1L, CBX4, TRIR, SNRNP70, ZNF595, LAYN, JMJD6, ST6GALNAC6, H1-0, COA7, SLC12A4, BCL2L12, DHX38, CBX6, MAP7D1, TMEM39B, NAB2, FBXO34, RIOK3, RAB24, DMKN, THOC6, QTMAN, KLHL7, DNAJB9, ADAP2, ARL15, ADORA3, MRPS33, APCDD1, ACP1, DOK5, LILRB2, CDK12, HLA-B, RAB5C, C9orf152, NDRG1, RAB31, BNIP3, DDHD2, NIPAL3, PLEKHB2, CCL2, TFIP11, ITGAM, GOLPH3L, BOP1, LAMB3, TLR3, AHNAK2, TET1, MAP2, FAM50A, COL4A2, HDAC1, ISOC1, TRIP10, ARHGAP28, GTF2H5, SLC10A3, SGCE, RPL39, SHC1, ANKH, PHF19, PRELID1, NBEA, CAB39L, DNPH1, PIDD1, EMP1, CSRP1, MED6, LAMTOR5, SAV1, CARD19, VSNL1, NDUFA5, HCFC1R1, DPM3, UQCC2, CARD9, CALR, ZFX, ZBTB48, MYDGF, UROD, THBS2, MIA3, CYP4Z1, SSNA1, KIFC2, ELP6, SPG11, RETREG2, CEBPB, ZNF358, TMEM167B, TNXB, FBXL19, SUGCT, CTSB, MYADM, CHRAC1, BCL11B, RNF7, RHNO1, PARP10, TMEM125, TFCP2L1, B3GNT5, MOCS2, SDC2, SPATS2L, NRARP, ZNF107, TCF19, TBC1D30, NAT14, SLC16A3, KRT17, TMA16, ARHGEF9, ELN, RAB29, MTCL2, RXRB, DDIT3, UTP3, RALGAPB, RITA1, UBE2R2, ALMS1, FKBP9, PTP4A3, INPP5A, SNRPE, BFAR, ARF6, POLH, FHL2, PPHLN1, ANP32E, TMEM47, PSMC6, NTAN1, TBC1D5, MOB3B, DHX16, DGAT1, CD9, AAGAB, NT5C3B, RAP2B, PTMS, NDEL1, IL17RC, RORA, SAXO6, CCDC82, OCIAD2, SMO, HNRNPM, HEXIM1, PNKP, B4GALT4, FAIM, CRYZ, EML2, VEGFA, SELE, PDE1C, URGCP, CCDC124, C1orf216, GALC, SNRPA1, CCDC86, TCEAL9, PLOD3, SKIL, CCDC92, CD2AP, ARCN1, TATDN3, RDH11, POP5, FBXL6, DHRS1, BRK1, EIF5B, IRF2BPL, CTNNBL1, SLU7, RBBP5, MBP, ARHGAP30, PUF60, PCSK1N, RAB4A, FAM168B, DPY30, DLC1, MAFG, PDCL, UQCC4, ANGPT1, SDF2L1, TMED1, TTC9C, MLKL, LSM14A, TGFBI, RAB23, SPDEF, CBR3, HSD17B12, FKBP8, HOXA4, QPCTL, CXCL16, VTCN1, PDCD5, TSLIG3A, DNLZ, HCLS1, CCN6, NSMCE3, PSMC2, OASL, RIN2, TTYH1, THOC1, CMC4, CDC42EP5, MPZL2, ELOVL1, HNRNPL, SESN1, GIMAP4, CNOT8, C1R, SEMA4F, NUP37, RRAGA, SPDL1, PAFAH1B2, RHOBTB1, PFKP, SAA1, TMEM106C, TBCB, TMEM147, DHDDS, MDFI, MVD, PATJ, PIGT, GPATCH3, GSTK1, IFFO1, CDK11A, ZFAND2B, DOHH, RAB27A, HBB, SNTB1, GFOD2, CALM3, YIF1A, NSUN4, TJP3, RGS14, RAB33B, VPS26C, PMAIP1, PRTFDC1, IL20RB, NECAP2, DNAJB11, ZNF675, NPR3, SACK1H, HLA-A, PTGER4, C1orf174, MTHFD1L, ANGPTL2, UPK3BL1, SETD3, STOML1, DDX41, TENT4A, BAG1, PDLIM7, GAR1, SHISA4, AARD, EXTL1, INTS6, FNBP1L, SLC66A2, CNTLN, CDC37L1, MGAT2, CNN2, DNAJC15, TMEM237, LZIC, FMR1, CDC23, NBPF9, AMOTL1, EDARADD, FBXO10, TM4SF1, VPS28, ZNF736, SERF1A, CLEC11A, VAMP8, LRR1, CARHSP1, ZFC3H1, SERAC1, ARL1, SMIM12, PCNP, RREB1, DOK2, SETDB2, GLYCTK, CNOT12, CXXC1, PIK3AP1, TRAPPC14, CAPG, NDUFB6, USP5, KLHL18, SOD2, SSR3, ZNF503, EMP3, TRAPPC3, P3H2, IKBIP, GPR161, VPS26B, GNAI1, APBB1, H3-3B, CHST3, SMAD7, EYA2, PPP2R5D, NANS, VPS72, MTMR14, IFRD1, KLHL23, TPRG1L, ZNF90, MPLKIP, TLR2, FKBP7, MCTP1, CHID1, CDC40, DOCK2, LPIN3, OVCA2, DLGAP5, TMEM176B, ABCC10, TBP, NUP42, ATL1, MDM2, DDAH2, GALNT7, TM2D3, POGLUT3, NFKBIB, H4C2, ERP29, TMEM50B, IL32, TSPAN1, ARL6IP6, NDUFA11, INPP5E, LXN, PURA, PPM1F, BAX, TMED7-TICAM2, PPP1R15A, S100A1, TUBA1A, NT5C, ANAPC16, RFX7, IFI35, LRRK2, TNIP1, ZNF517, CACYBP, TREX2, TCEAL4, C19orf12, LSM12, ODF2, NUP35, ZBTB22, KLF15, RTF2, ZBTB9, SERF1B, TP53INP1, TAB1, PPP2R3A, KLHDC10, PRXL2B, INSIG2, EEF1AKMT1, SAE1, C3AR1, PRKAB2, DNAJB4, NOP53, ZNF783, P2RX4, ZNF76, ANXA4, PLXNA2, HOMER3, CALU, BTBD3, IGFBP3, CRABP1, ACTR3, UPP1, CENPW, ZNF138, MAGOHB, CCS, ADCK5, RPL26L1, ASH2L, GNAI3, TRUB2, MICALL1, SAR1B, AAMP, ESYT2, NADK, PYGB, EXTL2, POGLUT2, COPS9, TNFRSF1B, ANXA1, SOX6, SMS, TOR1B, SCRIB, WDR54, EXOSC5, VKORC1, DNAL4, MYO1E, ANKRD36, SACS, RSAD2, HELB, LSR, PLEKHA3, VPS4A, CROCC, TNNT1, MRPL22, MRAS, ZNF79, ZNF276, RGCC, AKAP11, PLA2G2A, THRAP3, PHF13, CCHCR1, DERA, CRCP, CHST10, TUBB6, KAT6B, SPC25, CPT1A, VMA22, VDR, HNRNPCL1, SNW1, DPYSL3, BPGM, NOMO2, STX4, YWHAE, CHL1, YIPF3, CCDC163, NDFIP1, SRSF4, PLCXD1, MBTPS1, CEP85L, CTTNBP2NL, HERC1, COQ2, ATF5, SRRM2, MX1, ALKBH2, ARHGEF37, FLOT1, UBA2, PLGRKT, CNPY3, RHEB, FXR2, PLSCR1, TMC5, MANBA, GALNT18, C11orf58, HNRNPA2B1, CXXC4, CDKN2B, GIN1, ATP6AP2, RGP1, C1QTNF1, EVA1A, CD99L2, NUDT2, AREG, PEX12, CCDC61, PSMB9, SORBS1, DRAM1, CLTC, AMT, SLC24A1, SLC52A2, NT5E, RCN2, KCTD11, HYCC1, ZNF707, SH3PXD2B, FKBP2, CLCN4, DCTN3, AFDN, DMAP1, SPART, KIAA2013, NUP155, MBIP, SLC24A3, PLEKHG4, TJAP1, DAZAP1, IFT172, ZFYVE1, RRAGD, RPE, NINJ2, RAB34, DEK, GLRX, SLF2, ARL6, LY6G5B, SMPD1, SNN, ARLN, LYPD1, CDK2, MYLK, TTC39C, ABI1, IFI27, EPOP, PRXL2C, LOXL2, ACADSB, TFAM, ST3GAL6, EMILIN2, XXYLT1, POFUT4, SYNPO, B3GALT6, SIRT3, FASN, KLHL36, PNMA8A, PMP22, THYN1, DUSP4, DYNC1LI1, FZD1, DMXL1, MRPL24, TSLIG1, RCOR2, YES1, ICE2, TBC1D25, FCGR3A, OBSL1, C11orf68, ATIC, ETV1, NAPA, NREP, PRRC2C, PHETA2, GNB1, NAALADL1, CCNY, CNBP, BACC1, ITGB7, PDGFB, PLEKHG4B, RHOG, SYNE3, RASA3, IL33, KRCC1, B4GALT1, MAPK7, C1orf198, TADA2A, ISG15, SMCO4, ST3GAL2, SLC1A3, SPAG16, MAP3K6, SLC29A1, KIAA1958, NAPRT, BCL7B, CCDC102A, MZT2A, ME1, RCCD1, ANKRD26, CLMP, MRPL3, RICTOR, ENY2, UBE2E3, OXCT1, RNF214, EXD2, EXO5, ABTB1, SYNJ2, SFXN3, ATXN7L3, SRFBP1, KCTD2, NFYC, PRMT2, CENPN, TBXAS1, FOXJ3, SIGLEC9, DUSP14, CFHR1, SECTM1, KLK8, ANXA5, ATXN3, DYNLRB1, ZNF324, CAVIN1, TRNP1, GIPC1, CNOT6L, SEC16A, PEDS1, GLI4, SLC16A4, FZD8, SLC41A1, TAFA3, ULBP3, RAB18, SEC11C, KXD1, CIRSR, ARRB2, WASHC1, SLC16A5, SEC62, RARRES2, ABCF3, SEC24A, DONSON, TRAM2, CDH3, VPS39, FAM114A1, FLNA, MAX, IQSEC1, KRT10, LIX1L, BABAM2, SECISBP2, PPP1R14A, DEPP1, PRRG4, ARHGEF38, PRKCI, YIF1B, NSA2, ZNF493, CNTROB, RPL12, ANKRD54, SART1, CAAP1, PPIG, UBE2S, BUD13, TEF, DSG2, ARPC5, LMF2, YDJC, EZH1, NRAS, CGAS, ZNF512, GOLIM4, RPS6, CAVIN3, STING1, VPS13B, PMM1, PSMC4, HLA-F, SH3BGR, MR1, PRKCD, NXPH3, JPT1, EXT2, FOLH1, APP, DCLRE1B, ELOC, DCUN1D3, KLHDC8B, MRPL17, KAT5, ZNF830, NUDT14, TRPC1, ANGPT2, TEX261, IRF5, NDUFA12, MNMIP1, SLC4A2, SLC35A2, EEF1G, MAGED4B, CD300A, MAPK6, KIFBP, VANGL2, FRMD8, MBOAT1, PLK1, TNIP2, HACL2, PSMD4, C1S, IGFBP2, SLC4A7, EIF4A3, KIAA1191, MUCL1, LMNA, CYTH2, GCLM, LY6K, SH3BP5, ISY1, UBE2H, CCL13, COG3, FAM177A1, USF2, ASB13, HAUS1, DDX24, SDE2, RALGAPA2, PKMYT1, TMBIM4, RMI1, KDM6A, COXFA4L2, TFEB, CPSF2, DTX3, NRBF2, RAB27B, MTMR3, FDXACB1, WNT5B, DNASE2, USP20, NOSIP, MRPL18, ZNF589, CAP2, CRELD1, IMPA2, GABRP, FST, TUBGCP3, PSMC3, AQP1, CEP63, ZNF700, ZNF574, LPCAT2, YME1L1, GPR137, CENPT, BIRC6, PLP2, HENMT1, UBXN1, OLA1, CASP8AP2, ALDH7A1, SRI, TMEM45B, SNX6, BTG1, MOAP1, LMAN2, ZNF681, ST3GAL3, SUMO2, ERP27, PRDM11, ATP2B1, TRIM21, TWSG1, MBD1, TRIB1, PLEKHH3, EPS8L2, PARVB, HECTD4, CFAP410, ANPEP, P4HA1, NGRN, ATP6V1B2, INO80E, MPHOSPH8, AK2, FAM120AOS, SRSF9, RPP25L, JOSD2, MAD2L2, HNRNPA0, VCP, CYB5R1, PTPN23, PTGFRN, ACTN1, CCNJ, HUS1, TSPAN18, RUFY1, KIF13B, EIF2D, DENR, ASCC2, MANBAL, SLC27A3, TM2D2, PHLDA1, TMEM184A, TPRA1, ZBTB14, HDAC5, MEA1, FAM20C, RRAS, DBNL, BEX3, OSBPL1A, EHBP1L1, TMEM217, ZYX, ZNF813, HOMEZ, CCDC85B, ORAI2, MARVELD1, MT2A, MPHOSPH10, ANTKMT, SNU13, OS9, CD2BP2, SLC30A5, RPS6KA4, ESS2, COL11A1, DDR2, TMED9, DNAJC25, APEX1, GPR155, C8orf82, YTHDC1, GJA5, RAP1A, GNPTG, PSMA6, LAMC2, CAP1, HSPE1, ZBTB26, GRB2, GABARAPL1, YPEL1, EMC7, SNRNP35, EIF4E2, DNAJC18, CFL2, BLCAP, PDIA6, SPOUT1, FJX1, DMXL2, MSRB3, BTBD19, RSL1D1, SAYSD1, GON7, SZRD1, POP7, HDAC11, DEF8, TRIM29, PM20D2, KMO, DPF2, SFXN4, EFHD2, TRIM39, SIAH2, RAB14, PPM1G, HLA-DPB1, ISCA2, PMPCB, TBCE, CYB561D1, NOMO1, POLD2, HMGCS2, SBF1, GAS2L1, RAB38, CBR4, SRP54, SKOR2, STX2, PRMT5, ENHO, DAPK3, BAG5, ZNF74, CALHM2, NFIC, HAPLN3, TRIM41, TMEM242, CDCA5, NME7, NRBP1, EXOSC4, KAT8, DMWD, HPRT1, KPNA4, ARHGEF1, COX7A1, ESAM, TCP11L2, GPR137B, CNPY4, ZMAT3, ACTL6A, OGDH, CFAP20, ARNT, CPNE8, LUZP1, CDCA3, FKBP4, MEX3D, BMPR2, S100A2, TTC27, CCDC43, VPS4B, TFE3, UGGT1, GNB4, LAP3, RCSD1, MARCO, EPPK1, DGCR6L, SLC43A3, EPDR1, YKT6, EPG5, TBC1D17, GRK5, TTC21B, THAP7, F12, CRTC2, LRIG1, TMEM54, MRPS24, SIGLEC10, DNTTIP1, DYNLT1, ORC5, AIFM2, CCSER1, FOSL2, CYTH4, HK1, SLFN12, CCDC137, C2CD2, CCDC28B, C8orf33, GPR68, RFC1, CMSS1, GPR22, UNC5B, PSMD9, LRRC41, ZNF443, EXOC6, RP2, B3GAT3, ETV6, PTGR2, DDX23, LEMD1, TMUB2, SDHAF4, CERS5, ALYREF, C3orf38, TXNDC11, MIB2, COA8, AJUBA, ANKS6, SPRED2, ENGASE, KCNJ8, H2BC21, NDUFB3, MLLT11, TSPO, LACC1, RMDN1, MCUB, TMEM182, LRRC14, NDUFC2, SLC5A3, GPKOW, CAMTA1, SLC25A13, ALDH3B2, PIN4, CMTM8, STRADB, NFKBIE, NABP2, ALKBH6, PSRC1, CMC2, METRNL, RENBP, KCTD17, GTF2I, YJEFN3, MED12, NR1H2, CNDP2, GSE1, ZNF432, DFFA, CYRIB, CCDC12, GSDMC, ACTR10, PDHB, CCDC51, S100A10, ELOF1, DDAH1, FYCO1, AHSA1, FAM32A, MRGBP, HSF1, KIF3A, IDE, KANK1, SVBP, EID2, ZMAT2, CCNQ, CD68, GGA2, ERAP1, SEC61A2, PPP1R16A, RHOC, FIBP, PEX1, FKBP10, MAP1LC3B, GABPB2, RILPL1, DCUN1D5, MCM2, LZTS2, ABHD14A, POLE4, FNIP1, ABTB2, GSTM3, DNAJA1, BIN3, PAK1, CCL8, SAR1A, SIRT7, PDIA4, CADM1, KRT15, AK1, TRIM17, SNX2, STMN1, SLFN13, NRSN2, NUDCD2, NUDT1, ZBTB3, PPP4C, SPINDOC, APOL1, BTG3, SLC6A11, ELP3, DIS3L, KCNK2, PRPSAP2, TNFSF13, GPATCH1, TTC22, TMX4, VIPAS39, TPM3, CLDND1, NOMO3, UBASH3B, MPV17, HTATIP2, IFI27L2, GTF2F1, LST1, ADPRS, SORT1, IK, AUTS2, DDIT4, ACOT13, PLEKHO1, PLEKHA4, MAGI1, FXYD5, DNAJC11, IFIT2, CDKAL1, FAM219A, DCPS, TXNL4A, NUDT9, NISCH, ADM, ZNF785, TREM2, AXL, SUPT5H, TUBB2A, MSANTD4, CSGALNACT2, HLA-E, TCN2, CEBPD, C2orf76, RHOA, ATP10D, COPZ2, HECTD3, COLEC12, GAS6, STX5, GSAP, BAG2, DOLK, POFUT1, MTMR9, FSTL1, ZNF444, ZNF219, IL34, RUSC2, SVIL, MECR, NRGN, FIS1, AGBL5, SLC25A19, MEGF8, HGH1, LRP2, TRAPPC1, TNFSF15, PCGF1, AKTIP, GAPDH, PPP1R14B, VPS8, C11orf52, C1QA, KDSR, HIGD2A, KIAA0232, HFE, COG4, MYL6B, SP4, MYORG, IFI6, TSPAN3, SCD5, TIPARP, DRC9, C16orf46, ATOSB, VDAC3, SPTY2D1, ZNF579, ROPN1B, HNRNPAB, PRDX5, CACNB1, KITLG, RAB21, NGDN, TSN, POLI, HDAC3, RPL24, COLGALT1, GTF3C6, SQLE, KDM1B, CNTNAP2, SEC11A, SETD6, PLAAT1, PLPBP, RAB13, HPN, CHRNA5, TMEM200A, CBX7, ARFGAP2, SAP30BP, SIRT2, VGLL1, TMEM79, BMP8B, ACSL4, TMEM18, C6orf89, B4GALT7, SYT11, MRPS14, ADHFE1, HSP90B1, PPM1H, RPP38, MKRN2, NMI, MFSD2A, CDIPT, HS6ST3, SURF2, TOR4A, MFGE8, LOXL3, PRSS23, PRKRIP1, ATP5MG, KRT23, MLEC, TMEM234, BABAM1, TMEM43, TAP2, HEPH, PDIA5, MXRA7, STRN4, MZT1, ALAS1, LLPH, SMARCA1, JPH2, TXNRD3, ZC3HC1, RABL2B, TMEM45A, CFDP1, NUBP1, GTF3C5, IFITM3, HNRNPH3, PLIN2, YPEL4, NUCB1, TAS2R14, ASB1, PFDN6, LMOD1, ARMCX1, CIAO2B, MTSS2, PAIP2, PDCD10, TMED2, LAMC1, KDM7A, LANCL1, STAC2, SOX10, STK17B, SNX12, MON2, ADPRH, BTN2A1, NCAPD3, COA6, TBC1D12, ERI3, GBE1, PSMG1, SLC60A2, MGAT4A, ZNF254, ATL3, GLMP, JOSD1, CDIP1, FUBP3, WDR26, TMEM183A, ARL4C, NYNRIN, TECR, XYLT1, ALG13, MFSD1, TIMM23B, DNAJB2, CHEK1, TDRKH, KTN1, WDR20, STPG1, TUSC1, CNPPD1, INF2, BCAT2, SNUPN, TYW5, NCOA5, HINFP, TRIM67, PIH1D1, SIPA1L3, CHMP4B, OVOL2, MDK, AS3MT, RCN3, TPM4, FAM241B, MOSPD3, DGCR2, BARX2, SH2D2A, RAB3IP, NFE2L1, RMI2, SPCS2, GYPC, MTMR2, SOSTDC1, C1GALT1, GANAB, TWF2, COL8A2, PCSK7, MCRIP1, GINM1, SPATS2, PDCL3, ACBD3, METTL21A, PLEKHB1, DPH6, COL8A1, KGD4, COCH, ZNF92, TRERF1, INHBA, DDX11, UBE2B, NPIPB3, ZNF678, KCNK5, MICU1, ZNF768, ATOSA, KICS2, KLHL21, AQP5, CD59, RIT1, DBN1, TMEM186, PMF1, ALDH1B1, CHTF8, PCBD1, EHBP1, ZNF274, TEAD4, FOXK1, GPCPD1, CEP70, BMP1, RNF146, C1QC, ZNF839, POLDIP3, ROBO3, STMN2, SHTN1, KCMF1, AHR, GLRX5, STK3, PAGR1, MED29, SPP1, CEP85, BCKDHB, COX7B, PRCC, TBC1D19, CD63, RNF114, LYRM2, RALA, EIF5A2, ARL13B, TFPT, LIN37, CTSC, SPIN4, KLHDC3, NET1, NCBP2, TPM2, TMEM62, MYL12A, CUTC, SLC25A14, CUX1, MDFIC, ZBED1, CRELD2, PDGFC, RUNDC1, TBCC, ZNF713, ZBTB2, ARL6IP1, SOX13, HSD17B14, FYTTD1, MTG2, ACTR3B, FBXO32, RPL18A, EIF2AK3, SGCB, NES, MCAM, OAS1, PPP6R3, PELO, DMAC1, SCRN3, ME2, AIG1, TEAD2, DBR1, RPS19BP1, ART3, SLC38A5, CC2D2A, CD93, CUEDC2, EPHB2, NUDC, ERBB4, ABI3BP, MAFF, HSD17B6, STAT3, TMX1, SNX7, TIMM22, GTPBP8, HNRNPUL2, RALGPS2, MCCC2, PPM1M, BLOC1S5, HAUS5, PPP5C, SLTM, INTS2, COA3, UBE2D3, SMAD3, PBXIP1, PRMT1, SDHAF2, AMMECR1, DNAJC1, HACD1, GARRE1, NHSL3, VWA8, ZNF43, PAM16, IL10RB, P3H1, LEPROT, GCNT1, KATNAL1, WDR45B, ZNF584, NPM3, SFXN1, URM1, PDLIM3, XRCC4, MIMS1, SHFL, MAML2, H3-5, CDKL1, GPX1, ACYP1, PSMC1, GPRIN2, MRPL14, ACIN1, AFAP1, BRSK1, ZHX1, H4C5, VAMP2, RAB11A, EIF6, TCF25, GAL3ST4, NRP1, TRIM56, TIMMDC1, MYB, MZT2B, TSPAN33, ZNF428, TRIM26, GSDMD, ZNF532, PAQR7, JDP2, DYRK3, ACD, SLC37A1, LMNB2, TOPORS, AP4M1, USE1, NCK2, PLPP4, RALBP1, ERG28, TLE2, DOP1A, NUPR1, FAM180A, CDV3, CDC37, SUMF2, ARHGAP22, SPI1, PMVK, DHODH, PCCA, NAA40, KMT5A, TLE3, HIRIP3, IFI30, HMGN4, UNC119B, FNIP2, LGALS1, EIF2AK1, ENTPD1, EIF2S1, ZNF280D, TMEM161A, HS6ST1, TMEM107, UBE2Q1, HLA-DRB1, PLS3, SCO2, TCTN2, SNX4, ATG3, MRPL16, GPC2, C1QB, SCML2, ROPN1, MAGEF1, FZD7, ATP10A, FNDC4, DHRS4L2, MCAT, WDR47, SUN2, TUBA1B, THBS3, BOD1, TNKS2, RAB8A, MTREX, EEPD1, BCL2L13, APOL6, SWI5, KRI1, EDF1, RCBTB1, FERMT2, SMU1, ANKRD6, RNF166, ABHD8, NDUFS6, SLC25A51, SUPT20H, TBCA, NEXN, UFD1, IRX1, DDB2, KCNMB1, ESRRA, GLIPR2, EXOSC3, PTS, RSU1, ITGBL1, LAGE3, GRINA, ARHGAP32, GMPPA, FMO2, ELMO1, BUD23, FKBP14, POC1B, AIRIM, SPHK2, CEP44, BTN3A2, CTU1, SMYD2, ATG101, MINDY1, APOOL, ZNF462, PRKAR2A, MAOB, CXADR, RAB3IL1, QNG1, CSRP2, FOXK2, PLEKHS1, DCAKD, STX10, TBC1D1, KRT18, PER3, CNN3, APLN, ABCF1, SYDE1, VTI1B, RHPN1, CCR1, NCSTN, RTL8C, AP1S3, PRPS2, PLCG1, NUMB, BCKDHA, ABHD17C, SAA2, RAB7A, YTHDC2, IFT52, FSTL3, TMEM219, TMEM101, FXYD6, PXMP2, ZBED8, PRSS16, ZNF141, MAN2B1, TIMM50, RHBDD3, MMP14, RTKN, PPAN-P2RY11, HCFC2, POLD1, ACP2, NFKBIL1, CRACDL, PRICKLE1, JRKL, UQCC3, CDPF1, CTSL, ZSCAN32, ESM1, NAT9, STIP1, ADD2, RNH1, BEND6

Column: srep00264-s3.xls-Supplementary_File_18-Gene_ID
Caption: Supplementary InformationSupplementary_Datafiles_excelsheets
Genes (69): AQR, PFN2, CEP83, SV2C, PHKB, TXNRD1, UTRN, USP34, GRAMD1C, TAFA1, PRRC2A, SNRPN, C3, EDA, ROBO2, PCDH11X, ADGB, DPYD, GRAMD1B, GPN3, CSMD1, CDH12, SUPT6H, EYA4, RGPD2, AKAP19, LGMN, ENTHD1, IRAK3, POLB, EIF2B5, PCNP, DNAH6, DMD, PCDH11Y, SNX6, DPP10, MAP3K13, TIAM1, SLC35F1, TRIP12, C8orf76, FNDC3A, TBC1D5, GIPC1, WDPCP, LSAMP, ATF3, SMOC1, ZYG11B, LHFPL3, BCAS3, ANO4, UTY, SH3BP5, TMEM131, GIPC2, ASAH2, ACOXL, ENTREP2, SLC4A10, KLF17, MAGEB10, MIGA1, LRRC28, SBNO2, UBE4A, TET1, TAOK3

Column: srep00264-s3.xls-Supplementary_File_19-gene_name
Caption: Supplementary InformationSupplementary_Datafiles_excelsheets
Genes (16): PPIB, IFI30, RPS14, HSPA5, CD74, APOE, RPS11, RACK1, CALR, EEF2, SPARC, CANX, RPS24, RPS6, B2M, FTL

Column: srep00264-s3.xls-Supplementary_File_20-gene_name
Caption: Supplementary InformationSupplementary_Datafiles_excelsheets
Genes (18): FN1, B2M, RACK1, RPL18, RPS24, EEF2, SPARC, RPL36, RPS6, RPS11, CALR, APOE, CANX, OAZ1, CD74, RPL35, FTL, PPIB

Column: srep00264-s3.xls-Supplementary_File_21-gene_name
Caption: Supplementary InformationSupplementary_Datafiles_excelsheets
Genes (18): RPL18, PPIB, CALR, SPARC, RPS11, OAZ1, B2M, RPL35, CANX, SCD, RPS16, FN1, RACK1, RPS24, FTL, CD74, EEF2, RPS6

Column: srep00264-s3.xls-Supplementary_File_22-gene_name
Caption: Supplementary InformationSupplementary_Datafiles_excelsheets
Genes (19): ACTG1, MGP, SCGB2A2, RPL30, RPS3, SCGB1D2, RPL8, UBB, AZGP1, ACTB, TMSB10, DNAJB1, PIP, RACK1, B2M, EEF2, RPL18, SERPINA3, MUCL1

Column: srep00264-s3.xls-Supplementary_File_23-gene_short_name
Caption: Supplementary InformationSupplementary_Datafiles_excelsheets
Genes (50): ASPN, DIAPH1, ERAP1, HARS1, TBC1D9B, CREB3, ARAP3, NOL8, CENPP, ECM2, HDLBP, GBA2, KIF2A, DNPEP, EIF4EBP3, MGAT4B, FAM107B, HDAC3, ZMAT2, FCHSD1, CHPF, GFM2, RGP1, WDR55, OMD, IPPK, IK, SQSTM1, TLN1, NDUFA2, CAST, NSA2, MSMP, ELL2, MRNIP, SRA1, RELL2, SLC35A4, TRIO, ANKHD1, HEXB, OGN, ENC1, APBB3, CD14, DIMT1, PAM, HARS2, OBSL1, IPO11

Column: srep00264-s3.xls-Supplementary_File_24-gene_short_name
Caption: Supplementary InformationSupplementary_Datafiles_excelsheets
Genes (55): RELL2, HARS2, ELL3, TRIO, KIF2A, APBB3, TMCO6, ARAP3, TBC1D9B, SRA1, ASPN, LRRC70, ERAP1, EIF4EBP3, ELL2, GFM2, PDIA3, CHPF, NOL8, IK, MRNIP, NDUFA2, HYPK, OGN, GMPPA, ENC1, ZMAT2, IPPK, DIMT1, DIAPH1, IPO11, SLC22A5, CENPP, SQSTM1, OBSL1, OMD, WDR55, ANKHD1, DNPEP, NSA2, HDLBP, CAST, SERF2, PDLIM4, SLC35A4, HARS1, P4HA2, HDAC3, SLC22A4, ECM2, SERINC4, HEXB, FCHSD1, MGAT4B, CD14

Column: srep00264-s3.xls-Supplementary_File_25-gene_short_name
Caption: Supplementary InformationSupplementary_Datafiles_excelsheets
Genes (54): MCF2L, TMCO6, PDLIM4, HEXB, EXOSC8, GFM2, SQSTM1, OGN, P4HA2, TSC2, HDAC3, HARS2, OMD, HARS1, ENC1, ECM2, PKD1, APBB3, SLC22A5, FAM107B, DIAPH1, SRA1, CENPP, SERINC4, PDIA3, CD14, IPPK, EIF4EBP3, WDR55, NSA2, MRNIP, SERF2, NTHL1, IK, MGAT4B, ASPN, ERAP1, ARAP3, FCHSD1, SLC35A4, CAST, ELL3, ZMAT2, ANKHD1, TBC1D9B, HDLBP, SUPT20H, NDUFA2, TRIO, NOL8, ALG5, CTNNA1, HYPK, ELL2

Column: srep00264-s3.xls-Supplementary_File_27-Gene_Name
Caption: Supplementary InformationSupplementary_Datafiles_excelsheets
Genes (24): ANKRD30A, LY6E, ZFP36L1, AHNAK, RPL8, EEF2, TAGLN, NDUFB2, HSP90B1, MYL6, TSPAN13, SLC38A1, AGR2, CANX, CALR, IFITM1, AZGP1, WDR74, PTMA, XBP1, YWHAZ, LYZ, MYH9, TFF1

Column: srep00264-s3.xls-Supplementary_File_29-GPL_96_Microarray_Dataset
Caption: Supplementary InformationSupplementary_Datafiles_excelsheets
Genes (655): ERI2, GOLM1, MMP9, CERS6, PSMD3, CERS4, SORD, THBS4, ADM, GALNT10, MUC16, SCGB2A2, TSPAN13, CPB1, CCND1, KRT18, KCNE4, MREG, SIDT1, PTPN13, ECI2, EFHD1, SRGN, CPA3, TSPAN1, PLK2, KRT17, HSPB8, IL27RA, PNMT, NDRG1, MMP7, TCF7L1, KRT16, UGDH, COL4A5, POLDIP2, SLC19A2, THEMIS2, MSH2, ROPN1B, PIR, INAVA, SLC35B1, ADIRF, BTG2, FOXM1, IFRD1, PBX1, SERPINA5, ZNF652, CAPN6, DRC9, DNAJC1, CAMK2N1, ZNF281, ARFIP2, PRR15L, EN1, SCCPDH, MAGED2, NMU, CEACAM6, LTBP2, ACKR3, INHBB, ITGBL1, QDPR, HACD1, FZD6, IGF1R, SKP2, NME3, POLI, XBP1, DHX40, NDUFA2, GSTM3, RPL19, IQGAP2, GATA6, VEGFA, GPRC5B, ODC1, SYT17, CXCL14, MCCC1, SYNM, MMP12, CIRBP, TPBG, DMXL1, SCGB1D2, PDGFD, PLOD1, AEBP1, BHLHE40, BCL11A, ALDH3B2, OGFRL1, DCXR, SH3BGRL, FOXC1, SIGIRR, MAPT, BMAL2, DNALI1, ABCA8, TRIM29, DACH1, HSPB1, PNMA1, CSRP2, RYR1, CP, ZCCHC24, PLEKHB1, WIPF2, CANT1, TNFRSF21, MSMB, MLLT11, FASN, COCH, NCK1, GDF15, ASS1, ANOS1, TTK, ACADSB, DHRS2, TJP3, NHERF1, CRABP2, MSL1, TUFT1, TTYH1, MCCC2, SMAGP, NME5, FABP5, ID4, CALML5, ACOX2, SPIB, CALB2, CSF2RB, PDZK1IP1, PDGFRL, CEBPB, ZNF91, PLCG2, RUNX3, MYC, SELENOP, HMGCS2, AREG, TFAP2A, PRSS23, ZIC1, TRPS1, SLC43A3, LRP8, BLVRA, ZNF587, EFHC1, CDH19, ANO1, COL6A3, TBX3, ECI1, CSTB, CXCL10, MCM10, TPM4, LIMA1, MYO5C, UCHL1, TMEM158, ZFYVE16, S100A1, PAPSS1, REPS2, SHTN1, MGLL, SCHIP1, ALB, RALGAPA1, RARA, SEMA3C, BTG3, RGL2, LAMP3, FUT8, SLC16A1, H2AC6, PRKD3, RFC4, SLC7A5, TCIM, TBC1D9, SFRP1, PRNP, CRYAB, LY6D, RHOB, BIK, OSR2, ANP32E, BCL2A1, TFAP2B, CEP15, MMP11, SLC26A2, RAPGEFL1, VGLL1, KCTD14, CELSR1, GPD1L, MRPS30, UGT8, RGS5, SFRP4, P4HTM, METRN, TCEAL1, SLC39A6, RAB31, GABRE, FAP, CDKN2A, KLHL7, ERBB3, CYBA, TFCP2L1, COL5A2, ITPR1, BBOF1, S100A9, NDRG2, PI3, GREB1, IRS1, GPSM2, KRT19, GPRC5A, KLK5, TSC22D3, CPD, FBN1, LGALS8, EIF2S3, TCEAL4, STC2, AQP9, TUBB6, TFF3, HSD17B4, KIF16B, FSCN1, TM4SF1, CRIP1, LCN2, BMERB1, PLEKHF2, FXYD5, HTRA1, MFGE8, DLG5, IL6ST, UGCG, SLC6A14, CETN3, CAP2, ARHGEF9, TUBA4A, CPE, SLC16A6, BACE2, XYLT2, INPP4B, PKP1, FERMT1, CLGN, SLC27A2, COL5A1, RBM47, SPRED2, RNF43, ST8SIA1, AMD1, CCL18, NQO1, KLK6, CENPA, CYP4B1, PUM3, MYBL1, CEBPG, IGFBP5, TGFB3, MXRA5, COL9A3, SERPINB6, CHI3L2, KIF18B, MARCO, GALNT6, ETNK2, AR, CCNE1, CLTC, MOAP1, COL10A1, PNMA8A, PGM1, AGR2, S100A8, SPARCL1, DSC2, PLAAT3, MRTFB, CNTNAP2, PIP, NT5DC2, VAV3, KRT81, CTSC, MACIR, RAI2, IGFBP7, ME1, MFAP5, POSTN, NRIP1, DAAM1, LHFPL6, MUC1, RAB17, PGR, NME4, VLDLR, EMP2, CBS, LDHB, DEPTOR, MAN2B2, LASP1, TTC39A, KCNN4, CSTA, AGBL5, ABCD3, CDK12, RAB11FIP1, CA12, SLC1A1, CDC20, PHB1, LBR, DSG3, IFT20, MYB, MSLN, GRB7, FOXA1, TRAF5, MICALL1, RMND1, SOX9, KIAA0232, FBP1, LRIG1, SERPINE2, BAMBI, KLHDC2, LUM, CREB3L2, SOSTDC1, H1-2, ARL3, COL1A1, ENO1, CTPS1, SPG11, SLC35A1, NDC80, FOS, PLAAT4, SIX3, KLF5, EPN3, THBS2, CADPS2, PSMB3, COTL1, SOX11, ITGA6, FAH, APPBP2, HHAT, KDM4B, ACSF2, CDCA8, STEAP3, DUSP1, FZD7, LCP1, WWP1, RAD51AP1, SH3BP4, KRT5, DNAJC12, TF, FOLR1, DSC3, CFD, HSPA2, TMSB15A, EPS8, CDH3, IL32, CYB5A, TSPYL5, SLC7A8, GSDMB, FABP7, RHOT1, INPP5J, MALL, PELI1, KCTD3, RETREG1, SLC25A37, CHST15, COL1A2, TM7SF2, RRAGD, LRBA, GHR, ELF5, SUPT6H, ST6GALNAC5, SOD2, RARRES1, VCAN, PRODH, ADIPOQ, FAM171A1, SLC44A4, PCSK1N, IER3, TFF1, C1orf115, CHI3L1, S100B, IDO1, ELOVL5, TOM1L1, DEPDC1, ERBB4, SLC4A8, PCGF2, KRT23, TNFAIP1, TOX3, AKR7A3, RNASE4, NFIL3, LONP2, SLC9A6, GNG11, PHGDH, UQCRQ, WWTR1, CDH1, C21orf91, CD44, IRAK1, DKK3, LRRC17, RPL23, MED1, SDF2, PFKP, GBP1, ART3, FABP4, SEMA3F, WFS1, GABRP, COMP, ANKRA2, PGAP3, MED24, REEP5, BEX1, STARD3, CCNA2, IFIT1, IMPDH2, PADI2, GSTP1, CILP, CTSK, TYMS, ETV6, ISOC1, HOXC6, SLC24A3, SMCO4, SRD5A1, SMYD3, EAPP, PGGHG, NFE2L3, TRIM2, PTX3, SCUBE2, H2BC5, BBOX1, RGS2, FAM13B, ELAPOR1, ADH1B, APOBEC3B, GFRA1, ANXA9, SLC2A10, DCN, SCGB2A1, PLA2G4A, CTSV, IGFBP2, GZMB, EPHB3, TMSB15B, ADAMDEC1, ZNF217, ADGRG2, BCAS1, LPIN1, GATA3, PDZK1, HOXC10, MSN, ENPP1, GPM6B, COX6C, TESMIN, SLC22A5, DUSP5, CLEC7A, TDO2, CHMP2A, HBB, LRRC15, DAPK1, CCNG2, ESR1, KHDRBS3, KIAA0040, IGFBP4, ARHGAP29, AHNAK, TSPAN15, CATSPERB, CXCL8, QPCT, AGL, CTSS, BAG2, PERP, SREBF1, MFHAS1, ACTR3B, TTLL4, CHODL, GJA1, DCLK1, EEF1A2, TMEM97, AMIGO2, MIA, MLPH, PLAAT1, NAT1, S100A14, MCM5, ABAT, EHF, ALCAM, SPARC, SPDEF, BCAM, MMP2, GALNT7, CHST2, CASC3, TOB1, STK39, SLPI, SOX10, ASPN, TMEM123, COL3A1, SCNN1A, KLK7, KCNK5, CYB5R2, SCRG1, PLAT, KIF13B, DUSP4, CERS2, PCOLCE2, EVL, SERPINB5, CDC50B, DCPH1, SELENBP1, RSAD1, ERBB2, LAMB2, IMPA2, USP1, SPP1, CCL20, GSE1, C14orf132, SYBU, FAM174B, CYP26B1, DHCR24, LYN, CX3CL1, DOK5, SPATA20, LMO4, FNDC3B, HSD17B8, UBE2E3, BBS1, LOXL1, IGF2BP2, PSAT1, TPX2, CRNKL1, REEP1, TMC5, TMEM45A, SPOP, IRX5, SEC16A, PROM1

Column: srep00264-s3.xls-Supplementary_File_29-Unnamed_5
Caption: Supplementary InformationSupplementary_Datafiles_excelsheets
Genes (548): MCCC2, KLHL7, CNTNAP2, CEBPB, CERS6, SNAI2, DUSP5, CALB2, SPRED2, ADM, ILF2, CKS1B, CSRP2, CADPS2, DNAJC22, TOB1, KRT15, SLC9A6, LYN, BTG3, SERPINB5, LMO4, PFN2, ENPP1, DHCR24, COL15A1, CCNB2, GALNT6, CXCL10, SLC7A5, DESI2, CELSR1, SLC1A1, ALCAM, ECI2, SH3BGRL, SOX10, EZH2, MFGE8, AGR2, IRX5, S100A1, SLC39A14, PELI1, GPRC5B, PRODH, NPDC1, IER3, TTYH1, SCGB2A1, CTSV, PGR, CENPF, FLNA, CXCL14, NME5, KIAA0232, AKR7A3, COL4A2, RABEP1, TGFBI, UGT2B28, ANXA9, NMI, VIM, NXN, ODC1, SERPINA5, PVALB, CRAT, EFHD1, BGN, FSTL1, HMGCS2, LRIG1, MIA, SLPI, MYO5C, SACS, FZD7, COL6A1, DIO1, IFRD1, CDKN2A, CSTB, CDC20, KLK5, MCM6, C1QB, IGFBP2, SEH1L, PRC1, SEMA3C, CIRBP, MAD2L1, ERBB3, ERBB2, SGCB, SERPING1, SLC2A10, RAB26, PAM, OPTN, CLSTN2, KMO, OGFRL1, NPY1R, IFI44L, CBS, FAM174B, MCM5, BIK, RGCC, ABAT, STARD3, SCNN1A, CDH3, C1QA, WWTR1, COCH, KLK6, SDC2, CCND1, APOBEC3B, PRAME, BTG2, IFI44, SELENBP1, PDZK1, DACH1, KCTD9, PNMT, KANK1, TRIP13, CYB5R1, MSN, TSPAN13, CHI3L2, FAM171A1, UCP2, XBP1, KRT81, KCTD3, MMP7, WWP1, PNMA8A, CEACAM5, S100A8, FBP1, GALNT7, CCL8, TBX3, TMSB15B, RFC4, CBR1, P4HTM, GSE1, INHBA, IFIH1, INPP4B, ASPM, TSC22D3, KRT19, SPATA20, BLVRA, PPP1R3C, SLC7A8, CXCL9, MARCO, TPBG, CFD, COL6A2, SYNM, WFS1, GPNMB, FUT8, ANXA1, ACTR3B, PIR, CLGN, C1R, IMPA2, ACOX2, CLIC4, TYMS, PHGDH, HMGB2, AREG, NDC80, MMP1, FAT1, CAMK2N1, CYB5A, COL9A3, SERPINA1, FGB, TUBB6, CRIP1, SORD, S100A14, GPRC5A, CRYAB, COTL1, SYT1, NFIL3, DCLK1, C3, NME3, UCHL1, TMSB15A, RHOH, ITPR1, GPRC5C, METRN, SLC22A5, EN1, MED1, COX6C, SLC43A3, SLC39A6, MYO6, KIT, SLC44A4, UGCG, PODXL, FOXC1, SLC6A14, NAT1, CEP15, IRAK1, ALAS2, PLEKHF2, TRMT11, COL4A1, MRPL15, KPNA2, SCCPDH, GSDMB, MUC16, CX3CL1, PLOD1, PBX1, ALDH3B2, RET, CDK12, PSMD3, TM4SF1, TCF7L1, TMEM123, SLC16A6, RTP4, SMCO4, CRABP2, KRT16, PRSS23, GAMT, RAD51AP1, KIAA0040, MXRA5, IGF2BP2, ERBB4, IDO1, NRIP1, CHI3L1, REEP5, COL5A2, HSPB8, GDF15, PGAP3, DNAJC12, PCOLCE2, GPX7, ZNF552, ESR1, MX1, MSH2, PLAGL1, SMC4, LAMB1, ASNS, CACNA2D2, REEP1, SCHIP1, FGG, TFAP2B, BACE2, NFIB, SGCE, CDC50B, FAM234B, SLC1A4, PFKP, DNALI1, TTC39A, CTSC, IL6ST, ACTA2, CEBPG, DAPK1, ADIRF, GFRA1, SLC12A2, TSPAN8, BMERB1, MAPT, PROS1, KRT5, IL32, FNDC3B, UBE2E3, STC2, EPN3, REXO2, PLIN2, SCPEP1, TRIM29, RND1, PSIP1, GRB7, PRR15L, RBMS1, MAGED2, PLOD2, LY75, ITGA6, DHRS2, BBOF1, TSPAN1, SLC26A2, KRT18, TM7SF2, HBB, ANP32E, AMD1, ATP1B3, SPHK1, FLRT3, ID4, CEACAM6, DDIT4, SIDT1, SCGB2A2, FOXM1, HOXB2, TMEM158, YEATS2, RCN1, PLA2G4A, ARHGAP32, CEP55, DCPH1, TSPAN15, TMC5, KRT14, SKP2, COL6A3, PDZRN3, MYLK, CD163, ASS1, SPDEF, TRIM2, EEF1A2, PTPRK, NHERF1, GPD1L, MELK, TTK, IGFBP7, SYT17, SERPINE2, ROPN1B, TNFRSF21, GPM6B, TOM1L1, CPB1, TMEM47, GMPS, VAV3, COL3A1, BTBD3, MUC1, SFRP1, GSTP1, PLSCR1, TASOR2, NNMT, CXCL11, PIP, CCN1, HACD1, FABP7, KHDRBS3, MYBL1, PRNP, APOD, GATA3, CYP4B1, IFI16, MSLN, FOXA1, GSTM3, MLPH, FASN, DLGAP5, LAMP3, TPM2, ECM1, HERC5, AKR1B1, ADGRL2, KCNK5, DSE, LPIN1, DSC2, C1S, PLAT, MYC, TMEM45A, MEGF9, VCAM1, LAMC1, TCEAL9, ST6GALNAC2, KLF5, CDK2AP1, GALNT10, CDC7, UGDH, CREB3L2, NCK1, ZIC1, CCNG2, ZNF91, PEX11A, PAPSS1, MED24, PROM1, TP53BP2, FXYD6, CTPS1, MFAP2, RARRES1, PTX3, TPX2, LUM, RND3, FSCN1, AR, MMP12, FABP5, LDHB, CCN2, CFAP20, CRIP2, ELAPOR1, TBC1D9, SCRG1, KRT23, GASK1B, RHOB, QKI, DEPTOR, USP1, HBD, S100A2, CALD1, LRBA, RNASE4, IGFBP3, ROGDI, KRT17, TFF3, MSL1, DSC3, DUSP4, GGH, RAB11FIP1, INAVA, CHST2, MACIR, TSPYL5, GABRP, NQO1, MREG, SPP1, THBS2, HSPB1, PLEKHB1, DEK, CRISP3, MKNK2, LBR, GAS1, TFF1, S100A9, SOD2, GBP1, SH3BP4, EMP1, PDCD4, PLAAT4, SAV1, DRC9, C1orf115, VGLL1, CRABP1, NDRG1, GPSM2, SLC19A2, KCNE4, TAGLN, PRKD3, MYB, ACTG2, ART3, RBM47, PBK, EVL, C14orf132, A2M, ELF5, MCCC1, BCL11A, PLS3, CA12, SLC16A1, CLCA2, SCUBE2, FMO5, HACD3, FBLN2, NT5DC2, RAB17, VTCN1, TAP1, DCXR, HOXC10, TOX3, ELOVL5, SERPINH1, CCL2, BAG2, SCGB1D2, CKS2, CASC3, DPYSL2, SYBU
